Gene lists read by software from the paper's tables and supplementary files (Rummagene). Names were converted to human gene symbols, whatever the organism studied; row order is not kept.

Genes (7): TMEM117, TMEM9, PCSK2, PLXNA1, TACC3, CLIC6, CORO1A
Column: 12864_2024_Article_10874.nxml-Table_1-Gene_name

Genes (6): SLC6A15, RAB11FIP3, LIPC, PTGR1, GFPT1, ABCA5
Column: 12864_2024_Article_10874.nxml-Table_2-Gene_Name

Genes (11): ID1, SUPT4H1, ACTL8, SULT1B1, PLXND1, HMGCS2, CORO1A, CYRIB, RAI14, GRID2, SORL1
Column: 12864_2024_Article_10874.nxml-Table_3-Gene_Name

Paper: PMC11490145
